Source: Rummagene, which extracts columns of genes from supplementary tables. Genes are given as human symbols even where the study used another organism, and not in the table's order.

Genes (35): ANGPTL3 ANGPTL4 CNMD CSF3 CXCL11 CXCL2 CXCL3 CXCL6 CXCL8 EFNA1 EFNA5 EPAS1 EREG FGF1 HGF HPSE ID1 IFNG IL10 IL18 JAG1 KDR MMP9 NOTCH4 NPR1 NRP1 PGF SPHK1 TEK TGFB1 TGFB2 THBS1 TIE1 TIMP1 VEGFA
Column: v1.xml-Table_1-Symbol

Genes (41): ACHE ARNT2 ASIC2 BMP1 CD9 DBN1 FGF2 GPI GSS HDAC4 KMT2A LARGE1 LIMK1 MAFB MBNL1 MDK MTSS1 NDP NGFR NHLH1 NINJ1 NINJ2 NOTCH2NLA PBX1 PBX3 PDGFC POU6F1 RAPGEFL1 REG1B ROBO1 S100B SERPINF1 SHOX2 SLIT2 SOX11 SPG7 SPOCK1 STAT3 TFAP2B UNC5C WNT1
Column: v1.xml-Table_2-Symbol

Genes (52): A2M ATF2 BAX BCL2 BIRC2 BIRC3 BIRC5 BMP2 BMP4 BRCA1 CCL2 CCN4 CCN5 CDK2 CDKN1B CDKN1C CDKN2A CDKN2B CDKN2C CDKN2D CDX1 CEBPB CSF2 CSN2 CTSD CXCL9 EGFR EGR1 EN1 FASN FOS GADD45A GYS1 HK2 ICAM1 IKBKB IL4R IRF1 JUN JUNB MYC NAB2 NFKB1 NFKBIA PMEPA1 PPARG RBBP8 STRA6 TANK TCF7 TFRC WNT1
Column: v1.xml-Table_3-Symbol

Genes (6): BCL2 BIRC5 MDK NOTCH4 TGFB2 VEGFA
Column: v1.xml-Table_4-Gene

Paper: PMC3022100
